Paper: PMC5411776
Source: Rummagene, which extracts columns of genes from supplementary tables. Genes are given as human symbols even where the study used another organism, and not in the table's order.

Column: supp_gr.213538.116_Supplemental_Table_S3.xlsx-A_CDS-Gene_symbol
Caption: Supplemental Material
Genes (164): SCAND3 LSM2 HLA-A OR12D2 TRIM15 C2 OR2J2 DAXX C4B MSH5 RGL2 RPP21 ZFP57 TRIM26 EGFL8 BTNL2 MRPS18B ZBTB22 CCHCR1 GPANK1 NEU1 DDR1 PPT2 OR12D3 SLC39A7 PPP1R10 AIF1 NCR3 SAPCD1 VARS1 PHF1 VWA7 TUBB LST1 ZBTB12 MICB EHMT2 DDX39B AGER TSBP1 HLA-B TAP2 SKIC2 HLA-DQB2 CLIC1 HLA-E HLA-C MUC22 NOTCH4 TRIM27 UBD CFB OR2B3 WHR1 ABCF1 HSPA1B TRIM31 HLA-DMB OR2J3 LY6G5B CUTA TNXB TRIM39 HLA-DRB5 APOM IER3 MUCL3 KIFC1 GPX5 MUC21 PFDN6 MDC1 LTA HLA-F WDR46 C6orf136 OR11A1 HLA-DOA SYNGAP1 C4A HLA-DQB1 OR2W1 HLA-DPB1 TRIM10 RNF39 TAPBP DHX16 DXO VARS2 HSPA1A C6orf15 MCCD1 ATP6V1G2 RNF5 OR2H1 VPS52 LY6G6F GTF2H4 TNF AGPAT1 CYP21A2 PSMB9 HSD17B8 HLA-DOB LY6G5C NELFE MOG HLA-DQA2 OR5V1 CSNK2B COL11A2 PSORS1C2 POLR1H RXRB GABBR1 ATF6B HLA-DRA PPP1R11 NRM OR2H2 GNL1 RPS18 TCF19 PSORS1C1 HLA-DRB1 ZBTB9 HSPA1L NFKBIL1 BRD2 C6orf47 SFTA2 LTB B3GALT4 TRIM40 FLOT1 ATAT1 TAP1 LY6G6D ABHD16A MPIG6B HLA-DPA1 DDAH2 CDSN PRRT1 LY6G6C OR10C1 HLA-DQA1 PBX2 HLA-DMA BAG6 MAS1L GPSM3 PRRC2A POU5F1 HLA-G FKBPL MICA PPP1R18 PRR3 RING1 ZNF311 SLC44A4 PSMB8 OR14J1

Column: supp_gr.213538.116_Supplemental_Table_S3.xlsx-A_CDS-Other_names
Caption: Supplemental Material
Genes (67): ABCF1 HLA-DMA BTNL2 CFB UBD COL11A2 SKIC2 OR2J3 RNF39 POLR1H ZFP57 TAPBP SCAND3 KIFC1 ATF6B APOM RING1 MUC21 PPP1R10 HLA-DQA2 LTA BAG6 AGPAT1 TUBB PBX2 TAP2 PRRC2A TNXB VWA7 TRIM39 HLA-DMB MOG HLA-DQB2 GPANK1 LY6G5C VPS52 C4B PPP1R11 SLC44A4 IER3 BLOC1S3 TNF HLA-DRB1 HLA-F PSMB9 CYP21A2 BRD2 GNL1 ATAT1 PSMB8 HSD17B8 C4A ABHD16A MUC22 HLA-DPA1 LTB EHMT2 LST1 LSM2 SLC39A7 POU5F1 MDC1 SYNGAP1 CDSN DHX16 MRPS18B TRIM31

Column: supp_gr.213538.116_Supplemental_Table_S3.xlsx-A_CDS-Unnamed_10
Caption: Supplemental Material
Genes (32): PSMB8 BAG6 IER3 BRD2 TUBB NEU1 HSD17B8 DHX16 ABHD16A HLA-F TRIM39 CYP21A2 POLR1H PRRC2A C4A CDSN ATAT1 PSMB9 GPANK1 KIFC1 VARS2 LY6G6D TNXB COL11A2 SLC44A4 CFB EHMT2 SKIC2 DDX39B SLC39A7 C4B LST1

Column: supp_gr.213538.116_Supplemental_Table_S3.xlsx-A_CDS-Unnamed_11
Caption: Supplemental Material
Genes (13): CFB TAP2 TUBB RNF39 LY6G6D HSD17B8 DDR1 SKIC2 TNXB NCR3 PSMB8 EHMT2 COL11A2

Column: supp_gr.213538.116_Supplemental_Table_S3.xlsx-B_BLAST_CDS-Unique_CDS
Caption: Supplemental Material
Genes (136): OR12D3 HLA-DQB2 FKBPL BRD2 ZBTB22 PSMB9 DDR1 CLIC1 MUC22 MSH5 RNF39 SFTA2 AGPAT1 TCF19 TRIM27 PPP1R10 PRRT1 ZNF311 GPX5 RXRB RPP21 VARS1 DDAH2 C6orf136 PPT2 LY6G5B GABBR1 LY6G6D TAPBP ATAT1 PPP1R18 ATF6B FLOT1 HSPA1L HSD17B8 NCR3 EHMT2 OR2B3 OR14J1 RPS18 APOM LST1 PSORS1C1 OR2J3 GPSM3 LTA C6orf47 OR2H2 CFB GPANK1 PPP1R11 MPIG6B OR2H1 MAS1L POLR1H ZFP57 AIF1 CCHCR1 MDC1 OR11A1 PSORS1C2 LY6G6C GNL1 WDR46 MUCL3 NELFE C6orf15 OR12D2 VWA7 OR2W1 MCCD1 WHR1 CUTA PRRC2A TRIM26 TRIM10 ABHD16A TNF COL11A2 AGER BTNL2 LSM2 RING1 TRIM39 SLC39A7 SKIC2 OR5V1 VARS2 CSNK2B MOG MUC21 CDSN IER3 NEU1 LY6G6F LY6G5C PSMB8 UBD ZBTB9 HLA-DQA2 VPS52 PRR3 SCAND3 SAPCD1 EGFL8 B3GALT4 LTB DHX16 DXO BAG6 NFKBIL1 SYNGAP1 PBX2 TRIM40 NOTCH4 TUBB PHF1 RGL2 NRM ABCF1 TRIM31 GTF2H4 OR2J2 C2 OR10C1 RNF5 TRIM15 DDX39B MRPS18B SLC44A4 KIFC1 HSPA1B PFDN6 HSPA1A DAXX POU5F1

Column: supp_gr.213538.116_Supplemental_Table_S3.xlsx-C_invariantPP-Gene
Caption: Supplemental Material
Genes (14): APOM ABCF1 RPS18 OR2B3 ZBTB12 GPX5 LST1 CUTA ATAT1 AGPAT1 LSM2 PFDN6 TUBB PSMB8

Column: supp_gr.213538.116_Supplemental_Table_S3.xlsx-C_invariantPP-Gene_1
Caption: Supplemental Material
Genes (16): GPSM3 RXRB SYNGAP1 TRIM39 B3GALT4 CSNK2B TRIM27 DDX39B ABHD16A FLOT1 VPS52 NELFE GTF2H4 PPP1R11 NRM RNF5
